Source: Rummagene, which extracts columns of genes from supplementary tables. Genes are given as human symbols even where the study used another organism, and not in the table's order.

Genes (22): ANGPT2, KERA, F10, PROC, SPON1, ICAM5, MFAP4, MMP2, NOTCH3, F7, TIMP2, F9, CLSTN2, SVEP1, NPPB, IGFBP2, EPHA1, ENG, CHST15, NPPA, H2BC21, OLFML3
Column: 41467_2026_78432_MOESM1_ESM.pdf-0-Protein; 41467_2026_78432_MOESM1_ESM.pdf-1-Protein; 41467_2026_78432_MOESM1_ESM.pdf-4-Protein; 41467_2026_78432_MOESM1_ESM.pdf-5-Protein; 41467_2026_78432_MOESM1_ESM.pdf-6-Protein; and 9 more

Genes (10): SVEP1, NPPB, ICAM5, PROC, ANGPT2, SPON1, NPPA, MFAP4, MMP2, TIMP2
Column: 41467_2026_78432_MOESM1_ESM.pdf-2-Protein

Genes (14): IGFBP2, ANGPT2, NPPB, F10, MFAP4, MMP2, H2BC21, OLFML3, CHST15, NOTCH3, TIMP2, SPON1, CLSTN2, SVEP1
Column: 41467_2026_78432_MOESM1_ESM.pdf-7-Protein

Genes (10): F10, ANGPT2, TIMP2, ENG, NPPB, NOTCH3, IGFBP2, CLSTN2, SPON1, MFAP4
Column: 41467_2026_78432_MOESM1_ESM.pdf-8-Protein; 41467_2026_78432_MOESM5_ESM.pdf-5-Protein; 41467_2026_78432_MOESM6_ESM.xlsx-Figure_4A-Protein; 41467_2026_78432_MOESM6_ESM.xlsx-Figure_4B-protein; 41467_2026_78432_MOESM6_ESM.xlsx-Supp_Fig_9A-protein_label

Genes (8): ICAM5, SVEP1, TIMP2, NPPA, SPON1, ANGPT2, MMP2, PROC
Column: 41467_2026_78432_MOESM5_ESM.pdf-0-Protein

Genes (14): TIMP2, ENG, SPON1, IGFBP2, SVEP1, MMP2, ICAM5, NPPA, F10, KERA, CLSTN2, MFAP4, ANGPT2, NPPB
Column: 41467_2026_78432_MOESM5_ESM.pdf-1-Protein

Genes (18): MMP2, OLFML3, H2BC21, SPON1, PROC, NPPA, TIMP2, NOTCH3, ANGPT2, MFAP4, KERA, CHST15, EPHA1, ENG, CLSTN2, F7, ICAM5, IGFBP2
Column: 41467_2026_78432_MOESM6_ESM.xlsx-Figure_2B-gene; 41467_2026_78432_MOESM6_ESM.xlsx-Figure_2C-gene; 41467_2026_78432_MOESM6_ESM.xlsx-Figure_7A-marker

Genes (15): F9, SPON1, F10, EPHA1, MFAP4, NPPB, TIMP2, ANGPT2, CLSTN2, NOTCH3, IGFBP2, PROC, ICAM5, ENG, F7
Column: 41467_2026_78432_MOESM6_ESM.xlsx-Supp_Fig_5-Protein

Paper: PMC13728174
